Paper: PMC11670450
Gene lists read by software from the paper's tables and supplementary files (Rummagene). Names were converted to human gene symbols, whatever the organism studied; row order is not kept.

Column: 10020_2024_Article_1050.nxml-Table_2-gene
Genes (52): ACTA2, APOA1, APOE, ARG1, BRI3BP, CAT, CDSN, CHD9, COG7, COL1A1, COL1A2, COL3A1, DSP, ENPEP, EXO5, FAM171B, FER1L6, FGB, GAPDH, GRIN3A, H1-3, HBA1, HBD, HBG1, HEATR1, HSPB1, ITGB3, JCAD, KRT17, KRT27, KRT3, KRT76, KRT77, KRT80, PGAM5, POTEJ, PRDX1, RPL14, RPL17, RPL18A, RPL28, RPL9, RPS3, SERPINA1, SIGLEC15, SLC25A5, SLC6A8, SRRM2, TUBA3C, TUBB2B, TUFM, UBR4

Column: 10020_2024_1050_MOESM1_ESM.docx-0-Gene_Symbol
Genes (291): ACADVL, ACOX1, ACSL3, ACSS1, ACTB, ACTG1, ACTN1, ACVR2A, ADAM10, ADCY4, AGA, AGFG1, ALDH4A1, ALG11, AMD1, AMOTL1, AOC1, AP1G1, APC, ARAP2, ARHGDIB, ARPC2, ASAP3, ATIC, B2M, BHLHE40, BIRC7, BMPR2, CAV3, CCL13, CCL3L1, CD164, CD276, CD46, CD55, CD59, CD99, CDC27, CDC42, CDH1, CDKN1C, CEL, CERS1, CERS6, CHMP5, CHMP6, CKS2, CLDN4, CNOT1, COL12A1, COL17A1, COL4A5, COX6C, CPEB2, CRK, CSGALNACT1, CSGALNACT2, CSNK2A2, CTSB, CTSK, CTSL, CUL2, CXCL16, CXCR4, CYP27B1, CYP2J2, CYTH3, DDOST, DDX6, DEGS1, DGKG, DHCR24, DNAJC1, DNM1L, DNMT3A, DPP4, DSC2, DSP, DUSP1, EDNRB, EFNA1, EGLN3, EGR1, EIF2AK2, EIF4G3, ETNK1, ETS2, FER, FLNB, FLT1, FN1, FOS, FOSB, GADD45B, GALNT6, GALNT7, GALT, GAPDH, GATA3, GCDH, GCK, GDA, GFPT1, GLS, GNAI2, GNAQ, GNAS, GRK5, GSS, GUCY1B1, H3-3B, HCFC2, HERC4, HEXB, HGS, HLA-G, HMGB1, HPGD, HSD17B1, HSPA1A, HSPA5, HSPG2, IDO1, IFIH1, IFNA5, IGF2R, IGFBP3, IL1R2, IL1RAP, IL6ST, INS, IPMK, IST1, ITGA5, ITGA6, ITGB1, ITGB3, ITPK1, JAK1, JUN, JUNB, JUND, KLF4, LAMA3, LAMP2, LDHA, LDLRAP1, LIG3, LPCAT2, LPIN1, LSS, LTBP1, LYPLA1, MAN1A1, MAN2A1, MAP2K5, MAP3K1, MAP3K2, MAP3K8, MAPK12, MCL1, MDM2, MET, MGAT5, MID1, MME, MMP14, MMP2, MOCS1, MPDZ, MRPS10, NCOA1, NF1, NR1D1, NT5E, OGDH, OGT, P4HA1, PABPC1, PARP4, PDCD1LG2, PGM3, PI4K2B, PIAS1, PIGK, PIK3C2A, PIK3CB, PIK3R1, PKP2, PLA2G7, PLCB3, PLK2, POU5F1, PPP1R15A, PPP2CA, PPP2R5A, PPP3CA, PRKAB2, PSAP, PSD, PSENEN, PSMC2, PTPRF, PTPRM, PTS, PUF60, PXN, PYGM, RAB22A, RAB35, RAB3B, RAC1, RASGRF2, RDH16, RECK, REL, RFK, RIF1, RIGI, RPL9, RPN2, RPS18, RPS3, RPS6, RPS8, SAR1A, SAT1, SCARB2, SDHD, SEC11A, SEC31A, SEMA3C, SEMA5A, SERPINE1, SERPING1, SGK1, SGK3, SHROOM3, SKP2, SLC1A3, SLC1A5, SLC44A1, SLC7A1, SMAD4, SMARCAD1, SNX5, SOCS3, SPDYA, SRP9, SRPK1, SRSF10, SRSF5, SSR3, STAT1, STT3A, STX10, STX1B, STX3, STX4, STX7, TCF7L2, TEAD1, TFDP2, TGFB2, TKT, TNFRSF21, TNFSF10, TPM1, TRIM21, TRIP12, TUBB, TUBB4B, U2AF2, UAP1, UBE2G1, UGDH, UGGT2, UGP2, USE1, UTY, VAMP5, VAMP8, VEGFA, VPS4B, VTI1A, WASHC1, WASHC4, XCR1, XDH, XRN2, YAP1
